Paper: PMC6396416
Source: Rummagene, which extracts columns of genes from supplementary tables. Genes are given as human symbols even where the study used another organism, and not in the table's order.

Column: supp_gr.232330.117_Supplemental_Table_S9.xls-ScE_SuNE-Unnamed_5
Caption: Supplemental Material
Genes (115): PWP2 NXT1 NUS1 WDR46 CD226 EXOC4 TRMT61A CCT4 ZPR1 NOP9 MAP3K5 TAMM41 SLC15A3 GRWD1 STN1 RPS2 POP1 EXOC1 AAR2 SRP72 POLR2E CNOT2 HSF1 TBL1XR1 CDIPT SRP54 EXOC5 NOP56 MIS12 TAF3 USP6 SEC24B POLR2G MCM7 CWC22 NUP93 CDC7 YJU2 NAT2 SRF TAF10 DCLRE1A ORC6 FUT2 WDR43 LSM4 PIGK ZNF787 ESF1 NUTF2 WDR82 FBXW7 YRDC PYCR1 INO80 DSN1 CACNB3 PLP2 SEC13 TGFBI XAB2 RPTOR RPF2 GPN2 MCM3 SUPT5H RBM28 MED6 SRP68 EXOSC1 TAF5 CDC37 PPP1R7 MCM2 NET1 NCKAP1L MCM4 NRDC NLRP2 CCT6A TAF1 TAF4 NOP53 CDC23 IDI1 TRAPPC10 MED14 SMC6 SPC25 NTSR2 UBASH3B TRAPPC4 SNU13 NOP14 FHL1 CHCHD4 RASL10B LSG1 PLRG1 USE1 RPL10 FAS PGK1 RPLP1 EXOC2 MAU2 UTP18 CHEK2 HSD11B2 FMN1 MNAT1 POLR3D POLR2C CCT2 NSA2
